Gene lists read by software from the paper's tables and supplementary files (Rummagene). Names were converted to human gene symbols, whatever the organism studied; row order is not kept.

Genes (41): SLC41A1, ECH1, MYL3, GPT2, CHRNG, IL17D, PLIN4, MYL2, TNNT1, MYH7B, ADAMTSL4, STRIT1, ATP2A2, IDI2, MYL6B, FABP3, PDLIM2, PLIN5, PCBP4, CA3, MYOM3, MYOZ2, HSPB6, DPYSL3, AQP7, CYB5R1, SNX21, PFN2, TNNC1, PROX1, RGS3, CKB, LDHB, ACHE, TNNI1, PDLIM1, MYL12A, ATP1B4, MYLK3, MYH7, FNDC5
Column: mmc3.xlsx-X0-Slow_fibers-gene

Genes (133): PXDN, DTX3, COL18A1, PDGFRB, INF2, CD74, SPARC, MGLL, COL4A2, COL15A1, SHANK3, CSRP1, COL1A1, HSPG2, MYH9, SMTN, ACTG1, LIMS2, LASP1, VIM, BST2, ENG, CD34, TIMP2, EPAS1, CRIP2, KANK3, SCN4B, SERPINH1, TMSB10, NOTCH3, CAVIN2, EPB41L1, PEAR1, AGAP2, BCAM, CDH5, RGS5, PLOD1, EMP1, AQP1, PTMS, ROBO4, MYADM, ESAM, NHERF2, CLDN5, COL4A1, TNS2, MYL9, ANO1, MSN, MCAM, VWF, IGFBP7, PPP1R12C, AGRN, ABLIM3, EHD2, PDGFB, PLEKHG5, CD93, SPARCL1, NID1, CAV1, THBS4, BGN, FXYD6, PHLDB1, RIPOR3, LHFPL6, ZYX, ITM2C, CAMK2N1, LAMA4, COL5A3, SH2D3C, EGFL7, ARHGDIB, RNASE1, CD248, A2M, COL6A2, LENG8, DPYSL2, DOCK6, VASH1, SOX18, NEURL1B, SPRY4, LOXL2, COXFA4L2, NID2, CYGB, CALD1, TMSB4X, APP, SERPING1, CSPG4, HIC1, HMOX1, JCAD, ZBTB46, APLNR, NOTCH1, MYO15B, PCDH1, NRP1, RASD2, IGFBP2, ACTB, COL6A1, MTCL2, GNAI2, ITPKB, MMRN2, RHOC, TCF15, PODXL, IFITM3, PLXND1, MFGE8, COL3A1, TBX2, ACTN4, RHOB, IGFBP4, DKK3, MCF2L, TIMP3, ARHGEF17, GPIHBP1, TINAGL1
Column: mmc3.xlsx-X1-Interstitial_cells_1-gene

Genes (19): MAFA, TMEM52, CITED4, TNNT3, HSPB1, JSRP1, NANOS1, CARNS1, G0S2, TNNI2, PGAM2, MYL11, GAMT, AK1, TNK2, MACROD1, NMRK2, PDLIM7, CIMIP2B
Column: mmc3.xlsx-X2-Fast_fibers_1-gene

Genes (8): PGM1, HSPA2, MSS51, MYH2, SLN, TPM1, IGFN1, SLC16A3
Column: mmc3.xlsx-X3-Fast_fibers_2-gene

Genes (85): COL4A1, CCDC80, PCSK6, LRP1, TRIL, EMP1, COL6A2, GAS7, APOD, CXCL12, ADAMTSL2, FSTL1, COL5A2, HMCN2, LTBP2, VIM, TIMP2, EMILIN1, BOC, SSC5D, THBS4, MRC2, MFAP4, TNXB, SPARC, CRISPLD2, OAF, LGALS3BP, PLOD1, MYADM, SMOC2, LAMB1, ISLR, IGFBP6, GSN, PTGDS, GAS1, CRLF1, COL3A1, LAMC1, CD248, C3, PI16, HSPG2, PODN, MXRA8, COL5A1, ANGPTL2, CXCL14, COL6A1, PCOLCE, CFD, CLEC14A, LSP1, LTBP4, APP, FNDC1, EGFR, MARCKS, SERPING1, CCN2, FBN1, MMP2, C1R, LAMA4, NID1, ITIH5, COL15A1, FBLN2, COL1A1, PLXDC1, COL6A3, PMP22, RET, FGFR1, SCARA5, COL16A1, HTRA3, FN1, FBLN5, DCN, APCDD1, COL1A2, VCAN, SPON2
Column: mmc3.xlsx-X4_-_Interstitial_cells_2-gene

Genes (146): EIF4B, NRDC, TTL, PPP1R12B, KLHL34, MAPT, USP5, DNAJA4, ACTN2, MYO18A, WIPF3, HTATSF1, NES, PEX5, LIMK1, EHBP1L1, SET, DCTN1, DNAJC21, HRC, EIF5B, BHMT2, SAMD4A, FBXW4, RALBP1, KTN1, UCHL1, FBXO40, MYBPC2, PRKAB2, XIRP2, TRDN, CENPB, MYOM1, HSPB6, EIF3A, KIF1C, NUCLEOLIN, DMPK, C4orf54, FOXO4, NRAP, WNK1, MAFK, DGKD, HOMER2, ZSWIM9, CDV3, ANKRD1, AMOTL1, PABPC4, MYBPH, SNX8, HABP4, HK1, SYNM, HIRIP3, CDK11B, NEB, POLR3GL, FLNC, TTLL11, NT5C1A, MYH14, LMOD2, TEAD4, MAP1A, CA11, CCDC136, NFE2L1, DLG5, CRTAP, LIMCH1, PPP1CB, SPIRE1, MUSTN1, SMTNL1, ALPK3, CMYA5, CLIP1, FHOD3, HSP90AB1, SORBS1, BCL2L13, MTSS2, RYR1, KCNC4, S100A4, ASB1, DDN, SETD7, TRIM41, CSDE1, GPATCH4, TNS1, PPFIA4, DIAPH1, KIAA0930, STK40, RPUSD4, SVIL, ZBTB47, ENAH, ANKRD40, MPRIP, BIN1, TGFB3, SYNPO2L, SBF1, S100A6, MAP4, C10orf71, ILRUN, PALLD, TCAP, TNIP1, ZNF106, PPM1G, MYOZ3, KDM2A, RABL6, MLLT11, TSR1, DES, CASTOR2, NOS1, RAB13, HIPK2, DYNLL2, ACTC1, PLEKHA4, MYO18B, IRAK1, EIF4G1, MYH2, MAPRE3, MEF2C, TTN, PINK1, SYNPO2, ZFP91, ZEB1, MYOM3, PSMC3, SYNPO, NEXN
Column: mmc3.xlsx-X5-_Fast_fibers_3-gene

Genes (611): IGFBP6, PODN, GNL1, PTPRB, IFI6, ARRB1, PPP1R12C, ARHGDIB, SRSF5, LGI4, MICAL2, COL18A1, CAPN2, AXL, CSRP1, RASGRP2, SHFL, CSPG4, COL1A2, CTTNBP2NL, PRRX1, ITIH5, PHLDB2, MAPK3, ACKR1, RGS5, COL27A1, CPXM2, SIN3B, CREBZF, NFIB, CRIP1, TCIRG1, CTNNA1, PLEKHG2, MFGE8, RSRP1, DDX17, DBNL, CLEC14A, CCNL2, PEAR1, PLEKHG3, ICAM2, HEYL, LRRC32, FBLN1, A4GALT, MINK1, FCGRT, COXFA4L2, SPTBN1, UBA7, SPTAN1, COL6A1, MLLT11, NOTCH3, FLNB, PDE2A, C1S, C3, HSPG2, APLP2, RHOC, CX3CL1, RAMP3, EBF1, TRIM22, FTL, OAF, CIC, ACTA2, ETS2, LINGO1, AMOTL2, GGT5, LRP10, PTTG1IP, ELN, TGOLN2, NTRK2, APP, EGFL8, PPP1R14A, NR2F2, SLIT3, TNC, MMP28, NRARP, PPP1R18, DCHS1, FOXP1, APOD, GSN, SCN4B, NOTCH1, NAV1, KANK2, ID4, CAVIN2, CD151, TGFB3, GLIS2, LMOD1, ARHGAP17, ESAM, MLPH, MFAP4, NRP1, CAVIN1, ARHGEF17, CCN2, IFI27, RAPGEF3, ECRG4, MARCKSL1, ATP1B2, HTRA1, TIMP2, PDGFA, CD9, COL5A3, FSTL1, TGM2, EHD2, CACNA1H, ECSCR, PRRT2, PALM2AKAP2, FBN1, ADRA2C, HAPLN3, ACTG1, THBD, SHANK3, SKI, PILRB, FLNA, TIE1, MAP1B, TNS2, PRPF3, WSB1, PPP1R9B, STARD3, HMG20B, ZFP36, MAP3K11, TYMP, HSPA12B, DAAM2, ARGLU1, LPCAT4, SEMA3G, A2M, TXNIP, AHNAK, MEOX2, NOL4L, DDX5, IRF9, PML, NET1, PHLDB1, CBX6, NRBP2, AQP1, PHF1, CAVIN3, ACVRL1, GATA2, TEAD2, SLC38A10, KCNMB1, SPECC1, WASF2, SHE, AFAP1L2, VASH1, RABEP1, HIF3A, MARVELD1, APOL3, PLCG1, CAV1, COL6A2, SORBS2, TNFRSF1B, RNASE1, POLR2A, ITGA5, CCDC80, STING1, MGP, LAMA4, ZMIZ2, ADRA2A, RRBP1, CD248, MOB2, TAPBP, IGFBP3, FGD5, SEPTIN4, GAS7, LBH, TJP1, MAT2A, SNCG, PCGF2, TCF7L1, LRP1, CXCL14, SLC12A4, CD34, PKN3, SULF2, NHERF2, CD81, ARPC1B, GNAQ, IER5L, MCAM, TSPAN4, IFITM3, PTMS, BST2, MYO1C, SYNE3, LIMS2, EPHX1, EPHB4, TSPAN18, ANKRD29, NUAK1, CSDC2, COL6A3, SEMA3F, PKD2, TM4SF1, THY1, TPPP3, GRK5, HES4, SPARCL1, VAT1, LAMB2, MTCL2, FRMD4A, IGFBP4, PRMT2, CAV2, NPDC1, ZFP36L1, TAGLN2, NOVA2, NTRK3, NISCH, ADIRF, SPNS2, CD44, MPRIP, THBS4, PODXL, NBL1, RAB5C, ACTN1, SELENON, MGLL, TINAGL1, MYL9, TACC1, MAP1A, PLTP, HIP1, COL4A2, ZEB2, SH3PXD2B, SERPINH1, FZD4, MYO9B, CHD3, COL4A1, ADAM33, ZFHX3, CD74, SEMA4C, RIPOR1, LHX6, COL15A1, ECE1, FBLN5, LGALS3BP, ATF6B, GSDMD, NUMA1, EPHA2, GUCY1A1, KLF2, NECTIN2, ZFP36L2, COL16A1, ARHGAP31, ACTB, GUK1, DYNC1H1, EMP1, NIBAN2, SERPING1, PARVA, TSHZ2, DPYSL2, CCDC3, PDGFRB, PMP22, GJA4, MACF1, S100A4, CALHM2, CDC42BPB, CCL14, MCF2L, AKNA, WWC3, KLF6, JAG1, TNXB, CYTH2, BGN, TSPAN9, HDAC7, CIMAP1B, GATAD2A, CRIM1, GALNT16, SPON2, CD93, DMWD, CXCL12, CORO1B, CIITA, CNOT12, TIMP1, MYL6, SEPTIN5, TNS1, MYH9, PCOLCE, GIMAP4, RBPMS, DTX3, IER2, THBS1, IGFBP5, CTTN, CDH5, BCAM, NFASC, TGFBR2, TRIM56, CRISPLD2, PGM5, CALR, COL3A1, MYH11, CTSZ, MSN, SOX13, MXRA8, C1R, SORBS3, VASN, MRGPRF, OLFML2A, SHC1, TNFSF12, EMP3, DIPK1B, C11orf96, B2M, ARAP1, PLAGL1, MXRA7, STARD9, SHISA5, ITPK1, IRAG1, ANO1, AGRN, LMNA, CPQ, VASP, CCND1, CARHSP1, CAMK2N1, ALS2CL, ITGB5, ABTB1, SUSD2, ID1, KLF7, INPP5B, NT5DC2, COL5A1, CSK, PI16, RHOB, FOXC1, MICAL1, DOC2B, PRELP, PECAM1, TP53, CARD10, KIRREL1, MYO15B, ATP2B4, SEPTIN8, CPE, S100A6, LFNG, SLC6A1, WIPF1, NELFA, CFL1, TMSB4X, CLSTN3, SYNGAP1, WWTR1, ISLR, SETD1B, VIM, CST3, LHFPL6, VWF, TAMALIN, RASIP1, JAK1, NTN4, ARHGEF15, CXXC1, DYNC1LI2, AEBP1, PFN1, NRP2, ATN1, TBCB, NID1, CNN3, ARHGDIA, NEURL1B, POR, HIC1, NRGN, IGFBP7, CDK9, ADGRA2, EPAS1, TNFRSF1A, SNX33, NES, GDI1, ADAM15, ADCY3, LCAT, RNF40, EFHD1, VSTM4, INMT, SLC12A7, STAB1, CLDN5, TGFB1I1, UCHL1, ACTN4, PLXND1, C1QTNF1, PALM, OS9, TRIP6, STAT6, GRN, DENND2B, SCARA5, GDF10, PRDM16, MMP14, MYLK, LIMA1, LTBP2, TMEM184B, NTN1, GNAO1, CRIP2, MRC2, PIP5K1C, FBLN2, LASP1, ADAMTS1, AIF1L, LSP1, ARHGEF1, LAMA5, PCDH1, SPARC, ARHGEF2, LTBP4, MOV10, BCL3, ARHGAP1, SOX18, LPP, ADAR, TRIB2, GPR20, WTIP, SUN2, NLRP1, PAGR1, GNAI2, ARHGEF40, FXYD5, IFITM2, ITM2C, SOD3, ROBO4, PLVAP, ITGA3, ISG15, TIMP3, PEA15, PDE3A, RASAL2, NFATC4, ARHGAP23, TNFRSF14, COL1A1, CALD1, KCTD12, COL5A2, PLAT, PRRC2B, ZYX, EGR1, ADCY4, SF3B2, TCF25, S100A10, UTRN, SERINC3, SASH1, ADAMTS10, CFLAR, CFD, PLXNB2, IKBKB, ENAH, CTDSP1, INF2, MBD2, DKK3, TAP1, CDC42SE1, CLU, SH2D3C, MMRN2, SPHK1, TLN1, GNB1, ID3, FN1, NLRC5, EMILIN1, TTLL3, RAB6B, PLPP3, DEPP1, MYADM, DCN, TMSB10, GABBR1, TGFBI, CCM2L, BCR, ANXA2, TBX2, KLC1, SH3PXD2A, CYB5R3, ABR, DDAH2, MMP2, CRTAP, LAMP1, ARHGEF25, PACSIN2, LAMC1, ITM2B, VEGFC, ISYNA1, TAGLN, EGFL7, ITGB4, NDRG1, ENG, ARHGAP4, LENG8, ADCY5, OLFML2B, EFHD2, LY6E
Column: mmc3.xlsx-X6-_Blood_vessels_nerve-gene

Genes (39): MYL11, RASSF4, OLFML2B, CHRDL2, FN1, FGFR4, SPATS2L, RBP1, CXCL14, LSP1, TPM1, CERCAM, HMCN2, RTKN, PDLIM4, DAG1, LTBP4, GREM1, PXDN, HEYL, LASP1, MEGF10, MYF5, SPARC, VIM, CLCN5, VWA1, MAL, APOE, CD82, TUBB2B, ARHGEF2, PTGDS, PAX7, DLK1, HTRA3, COL5A1, ADAMTS10, OLFML2A
Column: mmc3.xlsx-X7-Muscle_stem_cells-gene

Genes (218): SERF2, SLC35B1, COX7A1, ANAPC15, QDPR, COX16, COX8A, PHB2, SUMO3, FARP1, BZW2, DNAJC21, CISD3, LIN7B, TRDN, CHCHD2, ADIPOR1, TSPAN3, ATP5F1E, NDUFC2, GTF3C6, MYL1, ZNF106, ATP5ME, EIF3J, SMYD2, NDUFB2, SCNM1, NHP2, NMRK2, COX7C, STOML2, CIAO2B, NPEPPS, PDHB, HCFC1R1, ATP5MC2, NDUFB8, NOP10, NME2, PRDX2, ANAPC11, ATP5MC1, SNRNP25, MT-ND4, TPM1, S100A13, TOMM7, SURF1, ECI2, LSM4, CYC1, NDUFB9, AK1, ADI1, GPX4, FYTTD1, PPP2R3A, S100A1, HEBP2, HAGH, NAA38, GSTM3, PPP3CB, CUTC, DOK5, SERPINF1, MTLN, AURKAIP1, DMAC1, C19orf53, FITM1, EMC4, UQCC3, GTF3A, GDE1, S100A6, ARL6IP5, GAMT, NIPSNAP2, DRAP1, RTN4, PCMT1, ISCU, UXT, CAP2, LGALS1, DHRS7C, ACYP2, PRKAB2, MAP3K20, C12orf57, CSRP3, NDUFA2, UQCR10, PFDN5, METTL26, FAM162A, POLR2I, COX6C, ARL6IP4, SELENOH, LAMTOR4, ATRAID, CASQ1, SELENOK, ATP5PF, NDUFAF8, CNBP, CST3, EEF1B2, NDUFB7, TUFM, ADSL, TNNT3, RPUSD4, UQCC2, TRAPPC5, MAPKAPK3, TNNI2, SIVA1, YBX1, NDUFB11, MSS51, COX5B, PEBP4, SF3B5, COA6, IMMT, PPP1CB, BBLN, PMVK, TIMM17B, NDUFV3, SH3BGR, HSPA8, FXYD1, GHITM, PTRHD1, SARAF, SMPX, ARPC5L, ANKRD1, CUL3, TRPT1, OAZ1, TMEM147, NDUFA11, NDUFA13, PANX1, CCDC28B, DYNLRB1, MGST3, PRDX5, UQCRQ, PDLIM3, ATP5MF, COXFA4, NEB, TNNC2, NDUFA3, MYH2, NDUFS5, CWC15, COX6B1, COX17, HSP90AA1, ATIC, H3-3A, UBA52, DCAF6, AKR1B1, NDUFB3, SUPT4H1, COX7B, DCTN3, SELENOW, SMIM30, SNU13, RBX1, CUTA, EMC3, TMOD4, TXNL4A, NDUFS6, ANAPC5, RACK1, GADD45GIP1, TAF10, SEC13, LAPTM4B, NDUFA1, DCTN2, NDUFS2, LAMTOR2, XIRP2, TIMM10, ATP5IF1, NDUFB6, MDH2, ROMO1, PSMA7, KPNA4, TTN, NDUFAB1, MALSU1, DDAH1, MYL12A, H2AJ, MYL11, CA3, NDUFA7, CHCHD1, FIS1, ATP5MG, PHYH, SMIM26, YWHAE
Column: mmc3.xlsx-X8-_Low_quality_spots-gene

Genes (94): VDAC3, PKIA, CAPN3, PPP3R1, MIB2, SYNPO2, NEXN, ANKRD1, TOB1, OTUD1, SLC25A12, PHKA1, PPP1R27, MYBPC1, ABRA, AKR1B1, KIF1B, LMOD2, MYOZ1, MAP3K20, SDC4, PPP1R3B, UBE2R2, MSS51, KLHL40, BTBD1, COL4A1, KLHL31, ATP5F1A, MAP4, HADHB, IGFN1, SMPX, MEF2C, RAB10, ZYG11B, UCP3, MYPN, CSDE1, USP2, AGL, ATF3, MACROD1, COL1A1, DCAF6, AK1, MYH1, XIRP2, GOT2, MGST3, CNBP, NDUFA9, MYOM1, CFL2, NR4A3, COX7C, VGLL2, PPP1R3C, MYBPH, MT2A, PDLIM5, BTG2, GLUL, PPP1R3A, ACADM, DUSP1, NHERF2, TSPAN3, APOD, PLN, PRKAR1A, TMBIM1, RRAD, TUBA4A, NRDC, XIRP1, ACTN3, MYH2, NR4A1, FTH1, ATP2A2, ZNF106, EIF1, HADH, KLHL41, RMND5A, MYOT, NEB, SLN, APOBEC2, NNT, HNRNPA2B1, GYS1, PPP2R3A
Column: mmc5.xlsx-Fast_myofibers-gene

Genes (116): ATP2A2, HNRNPA2B1, ANKRD1, USP13, CNBP, PDLIM5, MYOT, MYBPC1, DUSP1, FTL, ACADM, SLC25A12, CFL2, BTG2, ATPAF1, PRKAR1A, NCOR2, NR4A3, OTUD1, IGFN1, PLN, KIF1B, NEXN, MIB2, KLHL31, USO1, AGL, ANKRD9, GLUL, HADHB, PHYH, MYPN, RBM24, CSDE1, VGLL2, ZYG11B, APOBEC2, COL4A1, AMPD1, DCAF6, MYBPH, CAPN3, FBP2, TMBIM1, EIF1, TPM1, NNT, PKIA, MYL6B, NDUFA9, HSPB8, DVL1, PGM1, NIPSNAP2, TSPAN3, GYS1, USP2, MAP4, SOD2, FILIP1L, LRRC39, FTH1, MT-ND2, MYH2, NR4A1, PPP3R1, NDUFS1, EPN1, PPP1R27, FH, MACROD1, MYF6, XIRP2, AURKAIP1, RRAD, TUBA4A, UBE2R2, VEGFB, MYH1, KLHL41, PPP1R3A, ABRA, COL4A2, NHERF2, HADH, IL32, VDAC3, XIRP1, PPP1R3C, SLN, ANAPC16, SDHB, PRDX6, SDC4, MGST3, VDAC1, MAP3K20, ACAT1, BHLHE41, MYOZ1, CHCHD3, RMND5A, PPP2R3A, ATF3, EHD2, AMFR, SLC2A4RG, MYOM1, GOT2, SMPX, BTBD1, CACNA2D1, DDN, TOB1, RAB10, CD36
Column: mmc5.xlsx-Slow_myofibers-gene

Paper: PMC12398908
